Paper: PMC6193082
Gene lists read by software from the paper's tables and supplementary files (Rummagene). Names were converted to human gene symbols, whatever the organism studied; row order is not kept.

Column: Table_8.DOCX-0-Cluster_a; fpls-09-01484.nxml--Cluster
Caption: Supplementary Table **S8**  Click here for additional data file
Genes (6): C2 C3 C4A C5 C6 C7
